Paper: PMC6754502
Gene lists read by software from the paper's tables and supplementary files (Rummagene). Names were converted to human gene symbols, whatever the organism studied; row order is not kept.

Column: 41598_2019_50051_MOESM3_ESM.xlsx-Br_Heat_Saline-Gene_Symbol
Caption: with significant DE (q-value < 0.05, |log2 fold change (log2FC)| ≥ 1.0; Supplementary Dataset **S2**  Supplementary Dataset S2
Genes (9): MT-ND1, TSPAN2, MT-CO1, MT-ATP6, MYO5C, MT-CO3, MT-CO2, MT-CYB, SLC35G1

Column: 41598_2019_50051_MOESM3_ESM.xlsx-Br_Thermoneutral_LPS-Gene_Symbol
Caption: with significant DE (q-value < 0.05, |log2 fold change (log2FC)| ≥ 1.0; Supplementary Dataset **S2**  Supplementary Dataset S2
Genes (163): TRIM35, ESAM, KCND1, PCDH18, TTPA, ESRP2, PDPN, SERPINB5, ADGRA2, TYRO3, ANXA8L1, FZD2, JCHAIN, FZD9, ZC3H12A, CLMP, KDR, C1QTNF6, ST3GAL4, FGG, JDP2, IL4I1, ASAP3, NXN, CYP4V2, PLSCR1, RIPK3, PIEZO1, IL1R2, DEPP1, CLEC3B, PODXL, LIPI, SHANK2, WNT5A, SH3GL2, RARRES2, ABHD12B, LRRC17, CD274, LAMA4, S100A11, RETSAT, EHD2, SNTA1, SLCO2B1, TBX3, SRPX, MAP3K8, LRP11, GPC4, IL18, RFLNB, MEOX2, ZC3H12D, LMCD1, DIO2, EGFL7, AFAP1L1, COL1A1, CCL20, CLDN1, TWIST2, ACVRL1, IL17REL, FKBP10, FGFBP1, BMPER, TLCD1, ITIH5, NIPAL2, F2RL1, GASK1B, AADAC, LOXL3, MFGE8, EEPD1, TLCD3A, TMT1A, FKBP5, ZPLD1, RAPGEFL1, MCF2, SOX18, MFAP2, MDFI, ACACB, FCGBP, PLCD4, SDC4, MTSS2, FGB, USP35, IL11RA, TNFSF11, ADIPOQ, TNIP3, HEYL, CHST4, BIRC2, KIRREL1, NRP1, GPC1, ZBTB47, MAP3K15, TMEM144, TTC39A, COL5A1, TNFRSF4, NLGN3, SH3GLB2, WASF1, CDC42EP1, RPH3A, DSG2, GEM, C1QTNF1, TNFRSF11B, HOPX, RXFP3, CERCAM, KCNJ5, PNPLA3, RAMP2, NUDT8, IL33R, TIE1, IL13RA2, PHLDB1, DACT2, ELN, ABLIM3, HES4, RAPGEF3, SLC1A6, PTGS2, TIFA, ENG, SLC35F6, GPT, CAPN14, CRIP2, CD34, PPDPF, KANK4, EBF3, EAF2, REM1, PRDM1, PLVAP, DENND2A, MAP7D2, PI16, FABP3, DAO, FAS, PLEK2, EVA1B, HYAL2, SCARA5, KANK3, PLIN4, ATF3

Column: 41598_2019_50051_MOESM3_ESM.xlsx-Br_Heat_LPS-Gene_Symbol
Caption: with significant DE (q-value < 0.05, |log2 fold change (log2FC)| ≥ 1.0; Supplementary Dataset **S2**  Supplementary Dataset S2
Genes (77): FGFBP1, PDGFC, CNR1, ST6GALNAC3, KCNJ5, CHST4, NAALAD2, HAPLN3, ABCG2, TNFRSF13C, RERGL, DEPTOR, REM1, TMT1A, IGFBP5, RAMP2, ELN, TWIST2, SDC4, ITIH5, FGG, CD34, CLDN1, MAP3K15, CYP4V2, COL1A2, WNT11, PODXL, PCDH18, ASPN, COL5A1, S100A11, TUB, WNT5A, AFAP1L1, AHNAK2, IL13RA2, RPH3A, DENND2A, NPTX1, CLMP, CD38, RNF152, ANTXR1, ITGA11, ZBTB47, LRRC17, GPC4, LAMA4, TCF21, RFLNB, NIPAL2, ABLIM3, SH3GL2, FGFRL1, KANK4, MAOA, BMPER, EBF3, GLT8D2, PNPLA3, DNM1, DSG2, FHL5, GPT, MEOX2, CHRNA1, NHS, NXN, FGB, NTRK2, CAPN14, SRPX, LMCD1, C1QTNF6, C1QTNF1, ABHD12B

Column: 41598_2019_50051_MOESM3_ESM.xlsx-Br_Heat_LPS-Synonyms
Caption: with significant DE (q-value < 0.05, |log2 fold change (log2FC)| ≥ 1.0; Supplementary Dataset **S2**  Supplementary Dataset S2
Genes (14): PRX, NTRK2, LRRC17, KANK4, SH3GL2, CLMP, NIPAL2, GPT2, BMPER, ST6GALNAC3, BGN, TNFSF10, PDGFC, RFLNB

Column: 41598_2019_50051_MOESM3_ESM.xlsx-Fay_Heat_LPS-Gene_Symbol
Caption: with significant DE (q-value < 0.05, |log2 fold change (log2FC)| ≥ 1.0; Supplementary Dataset **S2**  Supplementary Dataset S2
Genes (16): PCMTD1, VGLL3, TLL2, XKRX, SELP, NXN, SLCO2B1, PLPPR2, CD34, MFSD2A, ATP10B, SLC26A4, MMP11, FGA, FGG, S1PR4

Column: 41598_2019_50051_MOESM3_ESM.xlsx-Br_to_Fay_Thermoneutral_Saline-Gene_Symbol
Caption: with significant DE (q-value < 0.05, |log2 fold change (log2FC)| ≥ 1.0; Supplementary Dataset **S2**  Supplementary Dataset S2
Genes (433): CD74, CYBB, BEND4, ENKUR, PNPLA1, ADH1C, CWH43, MAPK11, RWDD3, SLC5A9, USH1C, TF, ABTB3, EEF1A2, ATP10D, SRL, CCDC177, RAB38, LAMC2, KCNK12, CASQ2, VNN1, PLCXD1, CXCL12, RBM43, CFAP206, PDLIM3, ELF5, MATN4, ASB12, TRIB1, CLEC18B, TENT5C, CPQ, PXDN, SGPP2, FGFBP1, SLC1A3, COL17A1, HPGDS, LXN, FAM81A, PAG1, MOB3C, MICA, RAB19, SSX2IP, HRH3, DSG2, SIDT1, HAVCR1, CD180, C2CD2, PKIG, TP63, H3C1, KRT15, TSPAN15, FREM1, CLDN15, PFKFB4, CCDC27, ESRP2, CD38, LMO7, STK32C, GLDC, LMOD2, CRYZL1, ACHE, PNPLA3, PROM2, ELFN2, CDH11, LYPD6B, NIPAL2, ARHGEF26, CHST12, CDH1, RBM47, GDF9, RXFP3, CACFD1, FAM53B, P2RY6, HSD17B10, SEC14L3, DACH1, ZNF385B, COLQ, RAI2, RASSF6, MYH15, RLBP1, ZNF750, ATP8A2, COL8A1, ANXA8L1, PRMT8, THNSL1, STYXL1, CDH2, GJB2, IGSF1, MAP3K15, SLC12A5, ENO2, CACHD1, ARHGAP20, GPR35, SH3D19, CD109, KLHL40, NPBWR1, GPNMB, RASSF7, RFTN2, HHIPL2, TOGARAM2, CXADR, CDKN1A, CHST15, MCF2, CCDC170, FNDC5, EXOC3L4, CNGA3, CCR2, CAPN3, EFR3B, HOMER3, TNFSF13B, DCLK3, VWA2, TMEM215, FLRT3, KLB, CSRP2, CBS, CNKSR3, TMT1A, TP73, OIT3, PHLDA3, FAM131B, GRIA1, PYGO1, SYT1, TREM2, AMPH, CLCN1, CRISPLD2, KRT23, HSD17B2, FBXO4, RAB3IP, PTGS1, GPR18, SLC4A5, LRRC40, CTSV, MDFI, TUBA1A, CPXM2, IMPA1, STK32B, RUBCNL, CAPNS2, SYNPO2L, AGTR2, CXCR5, ZPBP, IFITM10, GCG, CHST9, LDHA, HSPB2, TMEM9, MEF2B, HTR1F, SWSAP1, COL4A3, ANKRD1, MEI1, SPOCK1, GJC2, FMNL2, SRD5A2, NBL1, RTN1, KRT10, KCNC2, ANKRD2, ANKRD6, SH3GL2, IFITM5, FBP1, KCNA3, H3C13, PTPRT, FBN2, XCR1, NTM, ANGPTL7, CYP26C1, NANS, TUBA4B, TTC8, TIMD4, SHC4, POU2AF1, MAP7D2, PLEKHS1, PDE8A, UNC13C, GRIA4, MANSC1, KCNK15, C1QTNF6, PLA2G4F, DIO1, WNK2, MFSD12, PECAM1, NDP, XIRP1, LRAT, BEND6, HTR1E, ADAMTS3, CLDN1, SIX2, EPHA6, CCT3, CIITA, DRD3, PTER, KIF26A, AMHR2, TMEM72, CCL20, MB, RIPK3, SLC46A3, TTC39A, GPR87, OSGEPL1, ACACB, FLT3, NRIP3, P2RY2, FZD6, RPRML, FTCD, RHOBTB1, ZNF692, MYOD1, PLD5, PLEKHG4, ARL6, PDCD1LG2, AGPAT1, PLPPR3, REEP1, CTSA, ST6GAL2, CD86, RFESD, CERS1, IGLL1, INPP4B, IL6, GRIA2, KRT9, HEY2, SIK1, CALCB, PLEK2, DSG4, NALCN, BMP7, EPHX4, CX3CL1, CD300LG, HECW1, GRID1, MYOT, SCIN, HTR7, MDGA1, RHOBTB3, CHL1, RGS20, LRP11, RAB3B, MYL11, RIPK4, ADRB2, HHATL, LYZ, STBD1, GPR85, SLC9A4, SFN, RAP1GAP, FREM2, JPH1, NPAS3, RYR2, STK17A, CRYGN, DMTN, EFCC1, AHNAK2, UNC80, CDKL1, CSF2RB, TP53TG5, SLN, CYP1B1, CYP2D6, PLPPR2, ANKRD13B, DOCK3, METTL8, HAS2, TP53I3, NEU2, EPHA2, MEP1B, NCALD, ATRNL1, PCDH10, CLVS1, CHMP4C, AK7, GDF3, HEPH, PLPP4, RHPN1, SYCP2, XRCC4, SLC35F2, MYOZ1, MYBPH, JCHAIN, MGAT5B, GPR141, NPY2R, NKX6-1, P2RX5, CFAP69, XKRX, WDFY4, NTS, SLCO1B3, ELAPOR2, SORBS2, SPATA17, CALHM1, PDZRN3, CDKL5, PPEF1, RFX8, SLCO5A1, EDAR, GRID2IP, CCDC66, GABBR2, PTN, CDH20, JAM2, RIC3, BBS1, ADAMTSL3, ACTC1, IQCH, GAD2, CABP7, LDLRAD3, LYRM2, IGSF3, PAX9, ELL2, CRX, TMC3, NMNAT2, PAX5, DUSP15, SYT8, NECTIN1, MYOZ2, FSIP1, PRR33, CYP2R1, SMDT1, BCO2, ORM1, ZDHHC1, CDKN2A, IL1RAPL2, GCNT2, FBLN7, KYNU, KLHDC8A, TMEM121B, PKP1, ISL1, SYT2, LAMP3, MCM9, KCNK3, SSTR3, KIFC1, DENND2B, ZP3, ATCAY, MID1, SLC2A5, PKP3, NSG2, CD79B, B3GNT4, NREP, COBLL1, SYNGR3, FNDC1, LAMP5, FN3K, NAALADL2, IL17RD, DSP, SLC4A4

Column: 41598_2019_50051_MOESM3_ESM.xlsx-Br_to_Fay_Heat_Saline-Gene_Symbol
Caption: with significant DE (q-value < 0.05, |log2 fold change (log2FC)| ≥ 1.0; Supplementary Dataset **S2**  Supplementary Dataset S2
Genes (352): CNTN3, SLC4A9, CAMKK1, SYT9, MMP13, MMP17, TOR3A, HSD17B10, SLC5A9, MGAM, SYTL2, IL13RA1, CDKN2A, ADAMTSL3, ADIPOQ, SACK1C, PRDM1, BHLHE23, FAM13C, NREP, SWSAP1, HRH3, TMC3, BLK, FREM2, CLEC18B, PON2, ITGB3, BLNK, SLC11A1, ELFN2, CD34, SLC7A7, SERPINF1, ARHGEF9, FOS, RAD51B, COL11A1, ZDHHC1, RHPN2, GPR15, NDP, HS3ST1, REEP4, EFCC1, AGTR2, JMJD7, KRT9, GRID2IP, DACT2, ASAP3, C1QTNF1, SCARA5, SSBP2, CNGB1, UGGT2, UGT1A8, RAPGEF3, LDLRAD3, CALHM1, TLCD4, MSMP, ERBB4, BEND6, SLC8A1, FBLN7, GRIN3A, NUGGC, CDKL1, NECTIN3, AGPAT1, SOX13, AVPR1B, JAM2, CDKL5, XRCC4, CCDC177, ATP10D, OLFM3, THNSL1, PECAM1, PRR15, SSX2IP, SPTBN5, FABP6, GRIA2, FRRS1L, SERPINI1, GPX3, REV3L, HSD17B2, EPHB1, CPQ, MT-ND4, SLC47A1, EDNRB, MEI1, CNGA2, APOLD1, ATP8B3, PMFBP1, GP1BA, CD38, TCF15, DSG4, ASB12, WEE2, KCNC2, LGI3, EEIG2, FN3K, PSCA, ST6GAL1, SMIM3, NKAIN4, HEXA, CFAP70, GRM7, TUBA1A, MUC1, PCDH12, RIMS4, IL6, NCALD, SLC2A5, ZNF692, OTULIN, CALB2, FTCD, RFX8, LYST, FZD6, TOGARAM2, LYRM2, TRIM36, AMER2, KRT10, PTPRT, GDF3, HBE1, PLA2G4F, TSPO2, GPR158, RAMP2, PAK5, ESAM, EDAR, CIP2A, CYP3A4, TP53I11, ENO2, LRAT, SHISA9, SLC2A12, SLCO2B1, MYBPH, CDH20, TMEM215, PODXL, C1QTNF6, CAPN14, CAMKK2, LIM2, THRSP, MANSC1, CLIC4, H3C13, GAL3ST2, CLCN1, MICA, PDE9A, ELAPOR2, PALM, IFITM10, TRANK1, AFAP1L1, FRMPD4, TIE1, HTR1E, LRRN1, DIPK1B, LPXN, B3GNT7, SLC4A4, STK32C, TAL1, CDHR3, MAP3K15, KCNK12, ST6GAL2, CFAP69, CACHD1, CRYZL1, RPS5, SYT6, SESTD1, SEC14L3, KLB, C1QB, PALMD, EPB42, CLSTN2, SLC4A11, HTR1B, BBS1, JCHAIN, AMPH, NKX6-1, TMEM121B, KCNK15, DRC5, SLC4A5, NPY2R, PLEKHG4, NCKAP5, SFN, ENTPD2, WIF1, CYP2D6, CRX, CPXM2, DCX, FREM1, CRBN, FAM81A, STYXL1, WNK2, HVCN1, SLC16A5, ANKRD13B, TENT5C, NPBWR1, TMPRSS11F, CRYGN, ABCG2, TMEM65, MAZ, PLD5, ARSH, PDZRN3, MATN4, TMEM120B, PTX3, GCNT2, ACACB, CBS, EGFL7, POU2AF1, CPXM1, ALOX5AP, UNC13C, PDE1A, HOXD8, ARL6, B3GNT4, CD109, HGFAC, LXN, MDGA1, SHC2, CLEC3B, TMEM120A, PRMT8, PLPPR3, GPR35, LMO7, CDH2, KCNS1, FAM131B, MMP27, RIPK2, PRTG, FLRT2, CRISPLD2, IMPA1, GRID1, GCG, TP53I3, CCDC66, KCNB1, KLHDC8A, RPRML, GFAP, FBXO4, SLC51A, ANKRD61, SMOC2, BRICD5, CNGA3, DDAH1, ANKRD55, IL17RD, ACAP3, PAX5, GJC2, COLQ, FAM53B, LYZ, UNC80, KLHL2, FNDC1, COL8A2, HBA1, HHIPL2, KIF16B, HEY2, IGSF3, MMP11, ASPN, CMA1, RHAG, DIO1, PLAAT1, SMPDL3B, TMEM268, GSDME, FKBP6, CD79B, TTC8, IGLL1, ARHGEF26, DNER, CTSE, TCEA2, EPHA6, SSTR2, ALKAL2, GABRP, GAD2, SPATA17, PAGR1, TMEFF1, ACSS1, NME5, VWA3A, KIFC1, SEMA3E, CENPV, FOSB, DOK7, ELOVL7, CABP7, MADD, CHMP4C, KCNJ15, MSTN, RYR2, HTR7, CRTAC1, ARG2, ATCAY, PLXNB2

Column: 41598_2019_50051_MOESM3_ESM.xlsx-Br_to_Fay_Thermoneutral_LPS-Gene_Symbol
Caption: with significant DE (q-value < 0.05, |log2 fold change (log2FC)| ≥ 1.0; Supplementary Dataset **S2**  Supplementary Dataset S2
Genes (442): GATA3, SPTB, JAM2, ITGB5, CHMP4C, SERPINI1, SLC6A8, CCPG1, ENG, ST6GALNAC3, ME1, KCNE3, AGTR2, NIBAN2, KCNQ5, HEY2, CAD, MB, BEND2, SMPD1, RAP1GAP, SLC43A3, DEF8, CAPS2, MECR, KIRREL1, MSMP, MMP27, HSD17B10, TMC3, NES, TNS4, PYGO1, MCM9, JCHAIN, SLC5A3, ARHGEF4, SLC4A11, CD74, NTS, CDH1, PIWIL1, STIP1, SYCP3, CDH20, GPR141, CS, SMDT1, CCNJL, GPR35, SLC12A9, G6PD, CSF1R, LRG1, XRCC4, CALCB, PTPN9, FANCE, ZNF692, KANK4, SH2D1B, ACVRL1, FTCD, S1PR3, PCBP4, VLDLR, PLEKHG4, PPP2R2B, TFE3, CCDC177, PPEF1, CFAP74, ACY1, HRH3, WRN, LXN, SLC35F6, CCDC92, KCNQ1, EFCC1, ADAMTSL5, CFAP206, NPR2, CFAP58, PPOX, CERCAM, ZNF710, TLCD3A, RPS6KB2, STK32C, IL17RC, LRRCC1, CD180, ABHD8, NBEAL1, FNDC1, CRX, ASB14, OLFML3, OGDHL, MYBPH, SSTR3, NR2E1, NFIX, ANKRD9, FST, SLC38A4, GPR15, PLIN4, TUBA4B, PHLDB1, CYSRT1, CGN, BCKDHA, CDKN2A, CABP7, ACSBG1, CYP2D6, EPN3, PLCXD1, HPGDS, BTBD19, FAM20A, DIO1, TBC1D10A, INPPL1, CPQ, RARG, CPS1, AADAC, KLF2, GPC1, DNTT, P2RY6, ARHGEF17, PKP1, SPATA17, FHL5, HTR7, KANK1, ARRDC2, HECW1, FGR, TOR3A, OTUB1, UNC79, TRIM35, FSIP1, NAV1, SYVN1, INKA2, PCOLCE, LRRC49, SNTA1, MZB1, GGCX, RPRML, GRIN3A, METTL8, SLC2A5, GAD2, TWNK, HAVCR1, CD1B, CLCN1, XKRX, MVD, CSF1, SERF2, TMEM100, TIMP2, GPX4, SLC5A6, TLCD1, WNK2, FAM169A, SHROOM4, EPHA10, RHOB, TOGARAM2, TARP, GALNT3, S100A16, DRD3, NKX6-1, LMF2, CDH3, FN3K, FMNL3, KCNC2, LRRC40, AMHR2, ARL6, GPR85, TTC8, USP43, KRT10, COCH, SSX2IP, SLC4A5, RETSAT, MPP7, THY1, BHLHE40, SYT6, ELFN2, C8G, MANSC1, TMEM200C, ENKUR, IFI27L1, TMEM167A, HYAL2, BHLHE23, FCGBP, ZMYND10, EPHX4, COL18A1, HSD17B2, KRT9, B3GNT4, HTR1F, ZBTB39, SHISA2, DSE, RBPMS, ERBB4, ST3GAL4, SYTL2, TRIL, TMEM121B, RAB39B, PFKFB4, SLC3A1, PTGDS, RGL1, DMBT1, CHPF, CRABP2, IGLL1, SMO, FBXO4, PROCR, AGPAT1, IL17RD, CPXM2, KLB, CDKL1, OSBPL3, LMO7, NPBWR1, ZPBP2, GDF3, OSGEPL1, UBTD1, CLGN, XKR8, MSTN, PDLIM1, CAPN6, COLQ, NANS, AMPH, OPRM1, SMAD9, PIEZO1, PRMT8, P3H4, SLC52A3, PPP1R14D, FUT6, SYTL4, ADGRA2, SCARF2, NDUFA6, FXYD6, GLTP, ARHGAP20, SYCP2, NBL1, PKP3, OGG1, RDH16, KRT14, GPNMB, CLMP, AEBP1, HLA-DMA, IMPA1, TRA, RCC1, GIMD1, PDE1A, KIF26A, PITPNM1, MICALL2, ADRA2B, BBS1, NQO1, TUBA1A, SSC4D, LYZ, C1QA, TESK1, PLPP2, SFN, L3HYPDH, CRYZL1, NPM3, ORM1, DMTN, ADAMTS3, DUSP15, ISOC2, TPPP, CWH43, GALNT16, FAM184A, NPAS3, HHIPL2, GDF9, FZD2, SGO2, SWSAP1, CSF3R, SRC, PHKA2, CD300LG, SIGLEC1, GP1BA, SGCE, PYROXD1, PIGBOS1, SPOCK3, TTC24, RIC3, CD38, RAB38, FKBP10, AGAP3, FJX1, CD79B, C1QTNF5, SLC25A44, MDGA1, CDKN1A, FAM131B, CRYGN, OLFML2A, SEPTIN4, EEPD1, CACHD1, OLFML2B, SAMD14, LHFPL6, PORCN, PLCD3, TSPAN6, KIFC1, C1QTNF1, JDP2, FAAH2, ELL2, SH2B2, STYXL1, LPAR2, MFAP2, STBD1, RFLNB, TCN2, TCERG1L, GCG, KLHDC8A, TLR4, SLC5A9, SLC25A11, SOX13, PNPLA1, TMEFF1, NTHL1, GCNT2, C1QL2, PDZRN3, TMEM72, P2RY2, IGSF3, FREM1, ST6GAL2, GABBR1, CPNE9, UNC13C, SULT1E1, SYDE2, CTSA, XCR1, KCNK12, MICA, LOXL3, FBLN7, PLPPR3, MATN4, RAI2, GPR160, IER5L, CTDNEP1, RNASEK, RNF207, DNER, CCT3, SLC35F2, CEBPA, LRRN1, LDLRAD3, PLD5, PPDPF, INSC, WIF1, FZD6, FOXG1, CALU, NEK3, SOD3, NREP, CDKL5, ANGPT4, CD226, CTSE, RHOBTB3, CDK2, APOA1, CCR2, TSHB, SEMA3E, ZP3, KLHL32, GDAP1, HSD11B2, CADM3, OLFM2, SACK1G, CDC42EP1, CNTFR

Column: 41598_2019_50051_MOESM3_ESM.xlsx-Br_to_Fay_Heat_LPS-Gene_Symbol
Caption: with significant DE (q-value < 0.05, |log2 fold change (log2FC)| ≥ 1.0; Supplementary Dataset **S2**  Supplementary Dataset S2
Genes (276): NAAA, MYH15, TTC8, SLC4A11, EDAR, CDKL5, PRR16, CDKN2A, AGA, PRMT8, TENT5C, CCDC66, SPARCL1, CPQ, MANSC1, RBP7, CLSTN2, COCH, MOCOS, ABTB3, CYSLTR2, H3C13, NUGGC, NSG2, SPATA17, ELFN2, GALNT16, RAB3B, KIFC1, HTR7, DNER, GPR15, MAMDC2, AVPR1B, UNC80, PLA2G4F, LRRN1, TMEM65, OTULIN, TMC3, RASAL1, CACHD1, MB, CPS1, CAPS2, CAMKK1, NWD2, SYTL2, GPC1, PTN, CALHM1, MGST2, HRH3, CWH43, MCM9, SMDT1, CCR2, TMEM130, SWSAP1, CNGA3, SLC4A9, PLEKHG4, PTER, ACO1, GRIN3A, POLG2, GRIA4, CIITA, SORBS2, ZAR1, HS1BP3, OGDHL, COL11A1, UNC13D, CHMP4C, HTR1F, KCNC2, UGGT2, EFCC1, GPR141, PRTG, SPON1, NCKAP5, CHN2, CCDC177, PIEZO2, DLEC1, TMEM121B, FREM1, NDP, INSC, EEIG2, PDE1A, SPTBN5, XRCC4, PHKA2, VWA5A, MMP23B, LY86, PLXNB2, FAM131B, RIPK3, LAMP5, OSGEPL1, BEND6, SLC2A5, PPEF1, IL17RD, PODN, SLC5A9, ASTN2, NME5, RASSF7, HPGDS, ASB12, TIMD4, UNC13C, CAPG, PLD5, HECW1, SLC11A1, CTSE, TMEM120A, ANKRD2, PFKFB4, KRT9, PYGO1, CABP7, GLDC, CFAP69, ANKRD13B, DOK7, NDUFA6, RGL1, CDH2, RAP1GAP, CCDC191, SLC25A43, TUBA1A, RYR2, ENO2, SSTR3, STYXL1, SPOCK3, FZD6, MATN4, MICA, CDH20, CD300LG, IRX4, KRT10, MMP27, KLHDC8A, IFT140, AGMO, GAD2, SLC35F2, CALB2, SGCE, TENM4, AMER2, SERPINI1, PLA1A, IGLL1, GABRP, CYP2D6, GPR18, HAVCR1, SPOCK1, RIMS4, KLHL32, EDNRB, TMEM200C, PECAM1, KCNIP1, AGTR2, ATRNL1, STBD1, BMPR1B, PLCXD1, DPYSL3, IL1RAPL2, FST, PLPPR3, METTL8, FNDC1, P2RY2, NPBWR1, KIF26A, ST6GAL2, FBLN7, XCR1, B3GNT4, ELAPOR2, PDZRN3, TRIL, JAM2, UGT1A8, CLCN1, FREM2, GP1BA, CCDC170, ZPBP2, MUC1, CCNG1, MYBPH, CD79B, CAPN3, IFI27L1, GCNT2, KCNK12, ARHGAP40, JCHAIN, ENKUR, IFT22, CDH11, HSD17B2, CRYGN, CRX, AMHR2, IL6, TSHB, MGAT5B, IGSF3, GJC2, ST6GALNAC3, INKA2, ARHGEF26, ARL6, DUSP18, EPHA10, THNSL1, REEP1, REEP4, GPNMB, NPAS3, ZNF692, ATP10D, SLC4A5, CIP2A, ERBB4, NCALD, FABP4, GALK1, MAL2, CPXM2, ELL2, VLDLR, KPNA7, NKX6-1, DSG4, ELOVL7, SSX2IP, AMPH, SHC4, TMEM237, EVC2, MSTN, EPHA6, LDLRAD3, COLQ, SLC1A3, LXN, LMO7, LPXN, TOR3A, GAS6, TP53I11, N4BP2L1, STK32C, SEC14L3, SYT9, IMPA1, ERFE, PRDM6, FBP1
